Paper: PMC8440492
Gene lists read by software from the paper's tables and supplementary files (Rummagene). Names were converted to human gene symbols, whatever the organism studied; row order is not kept.

Column: v1.xml-Table_2-Gene_Name
Genes (31): NUTF2, PFN1, REEP5, AASDHPPT, PPM1E, AP1M1, SNX1, DYNLL2, RAP1A, UBE2D3, SKP1, RALA, RAN, CADM4, KRT2, TALDO1, DNM2, TPT1, GNAQ, DRC11, GSTO1, TECR, TPD52, WASL, KCNAB2, HNRNPA0, STUB1, IDH3A, LRPPRC, CSPG5, GNG12

Column: v1.xml-Table_3-Gene_Name
Genes (45): RPS16, CYB5R3, DNAJA1, MDH1, PRKRA, CAB39, IMMT, CAPN13, SLC32A1, NDUFV1, HINT3, ACLY, ATP5F1D, FAHD1, CNTNAP2, VAMP1, MAP6, NDUFA11, RAB14, SCG2, ALDOC, VPS29, ATP5PO, VAT1L, SNCG, HNRNPM, DSTN, PITPNA, NIPSNAP1, TIMM8A, DDX1, KHDRBS1, AUH, HINT2, ATP1B3, PPA2, PREPL, ADAM23, GAD1, SLC25A3, MPC2, ATP6V1G1, PSMB5, COPS8, RIDA
